Paper: PMC10778463
Gene lists read by software from the paper's tables and supplementary files (Rummagene). Names were converted to human gene symbols, whatever the organism studied; row order is not kept.

Column: animals-14-00080.nxml--Gene_Name
Caption: between the three modules and identified PKMYT1, ARF1, and KLHL2 as the hub genes (**Table 3**)  List of top three gene based on protein–protein interaction networks analysesLPS stimulation (brown, pink, and turquoise modules)ANLNNAMPTIRF2Poly I:C stimulation (brown, blue, and black modules)PKMYT1ARF1KLHL2
Genes (15): PKMYT1, ARF1, HAUS4, EAF1, IRF2, FBN2, INCENP, BUB1B, GPR158, ANLN, GIP, KLHL2, TRIP13, NAMPT, ZNF572

Column: animals-14-00080.nxml--Gene_Abbreviated_Name
Genes (6): NAMPT, ARF1, PKMYT1, KLHL2, IRF2, ANLN
